Paper: PMC12380619 (part 2 of 3)
Gene lists read by software from the paper's tables and supplementary files (Rummagene). Names were converted to human gene symbols, whatever the organism studied; row order is not kept.

Column: 41375_2025_2667_MOESM2_ESM.xlsx-Table_S7-Unnamed_20
Genes (1745): AACS, AARS1, AARS2, AASDHPPT, ABCA1, ABCA7, ABCB7, ABCC5, ABCD3, ABCF1, ABCG1, ABHD17C, ABHD3, ABR, ACACA, ACBD6, ACER3, ACIN1, ACO2, ACOT2, ACOX3, ACSF3, ACSL5, ACSS1, ACTN4, ACTR1B, ACTR5, ACTR8, ACYP2, ADCY3, ADK, ADNP, AFDN, AFF1, AFF2, AFG2A, AGAP3, AGAP6, AGBL5, AGK, AGO2, AGO3, AGO4, AGTPBP1, AHCTF1, AHCYL1, AK6, AKAP10, AKAP13, AKAP9, AKNA, ALOX5, ALOX5AP, AMBRA1, ANAPC11, ANAPC2, ANAPC4, ANAPC7, ANKFY1, ANKIB1, ANKLE2, ANKMY1, ANKRD12, ANKRD28, ANKRD44, ANKRD46, ANKRD52, ANO8, ANTKMT, AP1B1, AP1G2, AP2A2, AP4B1, AP4M1, AP5Z1, APAF1, APBB2, APEH, APEX2, APH1B, API5, APOO, APRT, APTX, ARAP1, ARB2A, ARFGAP3, ARFIP2, ARHGAP15, ARHGAP25, ARHGAP33, ARHGAP45, ARHGEF7, ARIH2, ARMC5, ARPP19, ASCC1, ASCC3, ASPH, ASPSCR1, ASXL1, ASXL2, ATAD3B, ATAT1, ATE1, ATG13, ATG2A, ATG2B, ATG4B, ATG9A, ATM, ATP11A, ATP11B, ATP11C, ATP13A1, ATP2A3, ATP2B4, ATP5MC2, ATP5MJ, ATP6V1H, ATP8A1, ATP9B, ATXN2, ATXN3, ATXN7L2, AUH, AUTS2, AVEN, BAG6, BANK1, BANP, BAZ1A, BAZ1B, BBC3, BCAS4, BCL11A, BCL2A1, BCL2L1, BCL2L13, BCL7C, BCR, BDH1, BEND3, BICD1, BICRAL, BIN3, BLK, BLM, BLNK, BLTP1, BLTP2, BLTP3A, BLTP3B, BPHL, BRAF, BRAP, BRAT1, BRCA2, BRD7, BRD9, BROX, BRPF1, BRPF3, BRWD1, BRWD3, BTBD2, BUB1, C1orf159, C21orf58, C2CD3, C2CD5, C2orf76, C4orf33, C5AR1, C5orf22, CAAP1, CABIN1, CAD, CADM1, CADPS, CALCOCO2, CAMK2G, CAMKMT, CAMTA2, CANT1, CAPN10, CAPN7, CAPRIN2, CARD8, CARMIL1, CARS2, CASD1, CASK, CASP2, CASP3, CASP8, CASP8AP2, CASP9, CBFA2T2, CBFA2T3, CBX7, CC2D1A, CC2D1B, CCAR2, CCDC138, CCDC14, CCDC171, CCDC18, CCDC57, CCDC6, CCDC88A, CCDC88B, CCDC91, CCDC93, CCM2, CCNB1IP1, CCNDBP1, CCNF, CCNQ, CCNT1, CCT2, CD36, CD44, CD55, CD70, CD83, CDC23, CDC25A, CDC40, CDC42SE2, CDC6, CDCA4, CDIN1, CDK14, CDK16, CDK5RAP2, CDKN1A, CDYL, CELSR1, CELSR3, CENPI, CENPM, CENPP, CENPV, CEP104, CEP120, CEP152, CEP164, CEP192, CEP295, CEP350, CEP55, CEP57, CEP72, CEPT1, CERS4, CERS5, CERT1, CFAP20, CFAP251, CFAP418, CFDP1, CHAF1A, CHAF1B, CHD7, CHD8, CHEK1, CHIC2, CHID1, CHKA, CHORDC1, CHSY1, CHTF18, CHUK, CIC, CIITA, CKAP2, CKAP5, CLDND1, CLEC16A, CLIP4, CLPB, CLSTN3, CMIP, CMTR1, CNEP1R1, CNKSR2, CNOT10, CNOT11, CNOT12, CNPY4, CNST, CNTLN, CNTRL, COCH, COG5, COL6A3, COMMD4, COMT, COP1, COPA, COPS7A, COPS7B, COPS8, COQ2, COQ4, COX11, CPM, CPNE5, CPSF7, CR1, CRACR2A, CREB1, CREB3L2, CREM, CRIM1, CROCC, CRYZL1, CSNK1A1, CSNK1D, CSNK2A2, CSPP1, CTC1, CTCF, CTNS, CTR9, CTSL, CUL9, CXXC1, CYB561A3, CYBC1, CYP2R1, CYREN, CYTH1, DAG1, DCAF11, DCAF15, DCAF16, DCAF4, DCTN1, DCUN1D4, DDHD1, DDX10, DDX11, DDX18, DDX31, DDX3Y, DDX49, DDX51, DDX52, DEAF1, DEGS2, DENND1A, DENND3, DERA, DERL1, DESI1, DESI2, DGCR6L, DGKQ, DHRS4L2, DHRS7, DHX29, DHX30, DHX35, DHX37, DHX38, DHX40, DHX57, DIAPH2, DIAPH3, DICER1, DIDO1, DIP2A, DIP2B, DIP2C, DIS3L, DLGAP5, DLST, DMPK, DMTF1, DMXL1, DNAAF5, DNAJC11, DNAJC8, DNASE1, DNMBP, DNMT1, DOCK10, DOCK11, DOCK6, DOCK8, DOCK9, DOHH, DOP1A, DOP1B, DPAGT1, DPM1, DPP9, DRAM2, DROSHA, DTNB, DTWD1, DTX1, DTX3, DUS1L, DUS2, DUSP18, DUT, DVL3, DYNC1I2, E2F7, E2F8, EBF1, EBPL, ECE1, ECHDC1, ECSIT, EDC4, EDRF1, EED, EEF1D, EEF2K, EEIG1, EFL1, EFR3A, EHBP1, EHMT1, EHMT2, EIF2B5, EIF3A, EIF3I, EIF4A3, EIF4ENIF1, EIF4G1, EIPR1, ELF1, ELK4, ELL2, ELMO1, ELMO2, ELMOD2, ELMOD3, ELOVL6, EMC1, EML6, ENO3, ENOSF1, EOGT, EP400, EPC2, EPG5, EPM2A, EPS15, ERAP1, ERAP2, ERCC8, ERGIC3, ERI3, ERICH1, ERLEC1, ERP29, ESPL1, ESR2, ETAA1, ETFDH, ETV6, EVC, EVC2, EXO1, EXOC2, EXOC4, EXOC6, EXOSC10, EXOSC2, EXOSC8, EYA3, EZH2, FAAP100, FADS3, FAM111A, FAM135A, FAM167A, FAM185A, FAM193A, FAM204A, FAM3B, FANCA, FANCG, FARS2, FAS, FASN, FASTKD1, FASTKD4, FBLN2, FBRS, FBXO21, FBXO38, FBXO7, FBXO9, FBXW7, FCF1, FCHSD1, FCRL5, FEM1C, FGGY, FHIP2B, FHOD3, FIGNL1, FIS1, FKBP5, FKBP7, FLII, FLNA, FLNB, FLOT1, FLYWCH2, FMNL1, FMO4, FMR1, FNDC3A, FOXP4, FRMPD3, FUBP1, FUNDC2, FUT8, FZR1, G6PD, GAA, GABPB2, GABRB2, GALNS, GALNT14, GALNT6, GAPVD1, GAR1, GAREM1, GBA1, GBF1, GCAT, GCC2, GCDH, GCN1, GCNT2, GEN1, GFER, GFM1, GFM2, GFOD1, GGA2, GGA3, GGCX, GGNBP2, GIGYF2, GINS2, GKAP1, GLIPR1, GLOD4, GLS, GLT8D1, GMCL1, GMDS, GMPPB, GNA13, GNAZ, GNG7, GNL3L, GNPAT, GNPNAT1, GOLPH3L, GOPC, GPAM, GPATCH2, GPCPD1, GPHRA, GPR137, GPR180, GRIK3, GRK2, GSDMB, GSDME, GSTO2, GSTZ1, GTF2E2, GTF2H1, GTF2H2, GTF2IRD1, GTF3C1, GTF3C3, GTF3C4, GTPBP1, GUF1, HACL2, HCFC1, HDAC5, HDAC9, HDHD5, HEATR1, HECTD1, HECTD4, HELLS, HENMT1, HERC1, HERC2, HERC4, HGS, HINFP, HIP1R, HIVEP1, HIVEP3, HK2, HLA-DOA, HLTF, HMBOX1, HMBS, HMG20A, HMG20B, HMGCL, HMGCR, HMGXB3, HMGXB4, HNRNPF, HNRNPH3, HNRNPK, HNRNPM, HOMEZ, HPCAL1, HRK, HSD17B4, HSF1, HTT, HYCC1, HYOU1, IAH1, ICA1L, ICAM3, IDE, IDH3B, IDI1, IFIH1, IFT122, IFT27, IFT57, IGF2BP1, IGF2BP3, IGF2R, IK, IKBKB, IKZF1, IKZF2, IL16, IL4R, ILKAP, IMMP1L, IMPDH1, INF2, ING1, ING3, INO80, INO80E, INPP5D, INTS1, INTS14, INTS15, INTS2, INTS3, INTS7, INTS9, IPO9, IQCK, IQSEC1, IRF4, IRF8, IRS1, ITGB3BP, ITGB7, ITPR1, ITPR2, ITPR3, JADE1, JAK1, JARID2, JMJD1C, KANSL2, KAT2A, KCNAB2, KCNK6, KCNN3, KCP, KCTD9, KDM2B, KDM5A, KDM5C, KDM6A, KHNYN, KIAA0586, KIAA1549L, KIAA1958, KIF13B, KIF14, KIF15, KIF18B, KIF20A, KIF22, KLF12, KLHDC10, KLHL2, KLHL24, KLHL6, KMT2A, KMT2D, KNL1, KPNA3, KPNA4, KPNB1, KRABD3, KYAT1, KYNU, L3MBTL1, L3MBTL2, LAMTOR5, LARGE1, LARP7, LARS1, LARS2, LASP1, LCOR, LCORL, LEMD3, LHFPL2, LHPP, LIMK2, LIMS1, LIN7C, LIN9, LLGL1, LMAN1, LMAN2, LMBR1, LMF2, LNPEP, LPIN1, LPP, LRBA, LRCH1, LRCH3, LRP1, LRP8, LRPPRC, LRRC8A, LRRFIP1, LRRFIP2, LSM11, LSM14B, LSM2, LSM8, LTB4R, LTN1, LUC7L3, LYRM4, M6PR, MACF1, MADD, MAEA, MAF1, MAJIN, MAN1A1, MAN2B2, MAN2C1, MAP2K4, MAP2K6, MAP3K1, MAP4, MAP4K1, MAP4K5, MAPK12, MAPK14, MAPRE1, MAST2, MAST3, MAX, MBD4, MBTPS1, MCAT, MCM2, MCM4, MCM9, MCOLN2, MCTP2, MCUR1, MDC1, MDM4, MDN1, MED1, MED12, MED13, MED13L, MED23, MEF2A, MEGF8, METTL13, METTL22, METTL25, METTL25B, METTL8, MFGE8, MFN2, MFNG, MFSD6, MFSD8, MGA, MGAT3, MGAT4B, MIA3, MIB1, MICU1, MICU2, MINDY3, MINK1, MKLN1, MKNK1, MKRN2, MLXIP, MMAB, MMD, MMS19, MMS22L, MOB3A, MOGS, MON1B, MORC2, MORF4L1, MPDU1, MPHOSPH6, MPPE1, MRE11, MRI1, MRM2, MRPL11, MRPL19, MRPL3, MRPL32, MRPL48, MRPL9, MRPS2, MRTFA, MRTO4, MS4A6A, MSANTD2, MSH3, MSH6, MSI2, MSTO1, MTFMT, MTFR1, MTIF2, MTMR1, MTMR12, MTMR2, MTMR6, MTOR, MTRES1, MTRF1, MTRFR, MX1, MX2, MXD4, MYBPC2, MYCBP2, MYD88, MYL12A, MYL6B, MYO15B, MYO18A, MYO1C, MYO5A, MYO9A, MYO9B, NAA15, NAA16, NAA25, NADK, NADK2, NAF1, NAPG, NAPRT, NARS1, NARS2, NASP, NBAS, NBEA, NBEAL2, NBPF3, NBPF9, NCAPD3, NCAPG2, NCAPH2, NCBP1, NCF1, NCK1, NCOA7, NCOR2, NCSTN, NDUFA3, NDUFB1, NDUFB2, NEDD9, NEIL1, NEK3, NEK4, NEMP1, NEMP2, NFATC1, NFATC2, NFKB1, NFKBIL1, NFRKB, NFXL1, NFYA, NFYC, NGDN, NIP7, NIPAL3, NIPBL, NIPSNAP2, NKAPD1, NLE1, NLRC5, NME6, NME7, NMRAL1, NOL10, NOL6, NOMO2, NOP53, NOP58, NOP9, NOTCH1, NOTCH2, NPC1, NPRL3, NR2C1, NR2C2AP, NR3C1, NRAS, NRBF2, NREP, NRF1, NSD1, NSD3, NSMCE4A, NT5C3A, NUB1, NUBP2, NUBPL, NUDC, NUDT7, NUF2, NUP107, NUP133, NUP155, NUP205, NUP214, NUP42, NUP50, NUP58, NUP85, NUP88, NXF1, OARD1, OGA, OGFR, OPA1, ORAI2, OSBP, OSBPL8, OSGEP, OTULIN, P2RY8, P3H1, PABIR2, PAK2, PAK4, PALD1, PALS1, PAN2, PANK2, PANK4, PAPSS1, PAQR3, PARG, PARN, PARP2, PARP4, PARPBP, PAXBP1, PBLD, PBX3, PCDH9, PCF11, PCGF1, PCID2, PCIF1, PCK1, PCM1, PCMTD1, PCNT, PCNX2, PDCD10, PDCD11, PDCD4, PDE4A, PDE4DIP, PDE7A, PDHA1, PDHX, PDIK1L, PDLIM5, PELI1, PER1, PEX10, PFAS, PFKFB2, PFKFB3, PFKL, PFKP, PGAP6, PGM2, PHC2, PHF1, PHF12, PHF14, PHF19, PHF20L1, PHF3, PHIP, PHKA2, PHKB, PHLPP1, PHRF1, PHTF2, PHYKPL, PI4KA, PIAS1, PIAS3, PIDD1, PIGG, PIGH, PIGX, PIH1D1, PIK3AP1, PIK3C2B, PIK3CD, PIK3CG, PIK3R4, PIKFYVE, PIM2, PINX1, PIP5K1A, PIP5K1B, PIP5K1C, PISD, PITPNC1, PITPNM1, PITPNM2, PITRM1, PJA2, PKD1, PKIA, PLA2G15, PLA2G6, PLCB1, PLCG1, PLEKHG2, PLEKHM2, PM20D2, PMM2, PNISR, PNPLA6, POC1A, POC5, POLE, POLG, POLR1C, POLR1E, POLR2F, POLR3D, POLR3E, POM121, POMGNT1, POSTN, POU2F1, PPARD, PPARGC1B, PPAT, PPFIA1, PPIF, PPIL3, PPIL4, PPIP5K2, PPM1A, PPM1K, PPME1, PPOX, PPP1R12B, PPP1R16A, PPP1R37, PPP1R7, PPP2R2A, PPP2R2D, PPP2R5C, PPP2R5E, PPP3CC, PPP6R2, PPRC1, PPTC7, PQBP1, PRDM10, PRDM15, PRDM2, PRDX6, PRELID3A, PREX1, PRIM2, PRKACB, PRKCA, PRKCD, PRKCE, PRMT3, PRMT7, PRMT9, PRPF19, PRPF39, PRPF40B, PRR3, PRRC2A, PRRC2B, PSMD1, PSMD14, PSME3IP1, PSMG2, PSPC1, PSTPIP1, PTAR1, PTBP1, PTCD2, PTCD3, PTGES3, PTK2, PTK2B, PTPA, PTPN11, PTPN18, PTPN23, PTPN4, PTPN7, PTPRC, PTPRG, PTS, PUDP, PUM1, PUM2, PYCR1, PYM1, QSOX2, QTRT1, R3HDM1, RAB14, RAB21, RAB28, RAB3GAP1, RAB5B, RABEP1, RABGAP1, RABGAP1L, RABL2A, RABL3, RAD18, RAD51C, RAD54L2, RAD9A, RAI1, RALA, RALGAPA1, RALGAPB, RALGPS1, RANGAP1, RAP1GAP2, RAPGEF5, RARS2, RASGRP1, RAVER1, RBBP5, RBBP8, RBIS, RBM10, RBM19, RBM23, RBM33, RBM41, RBM5, RBMX, RBSN, RCBTB1, RCOR3, RELB, RELCH, RELT, REPS1, RERE, RETSAT, REXO5, RFC1, RFC3, RFC5, RFTN1, RFX3, RFX7, RGCC, RGL2, RGS13, RGS14, RGS19, RHBDD1, RHBDF2, RHOH, RIC1, RIF1, RIMOC1, RINT1, RIPOR2, RITA1, RLIM, RMI1, RMI2, RNASEH2B, RNF10, RNF123, RNF135, RNF145, RNF168, RNF20, RNF213, RNF34, RNF38, RNF41, RNFT2, RNGTT, ROCK2, RPL7L1, RPRD2, RPS6KB1, RPS6KC1, RRM1, RRN3, RRP8, RSBN1L, RTCA, RTN3, RTTN, RUBCN, RUNX1, RYBP, S100PBP, S100Z, SAAL1, SACM1L, SAE1, SAP30BP, SAPCD2, SARDH, SART3, SASS6, SAT2, SATB1, SAYSD1, SBF1, SBNO2, SCAF11, SCAF8, SCAMP2, SCAP, SCFD1, SCOC, SCP2, SCRIB, SCYL2, SDAD1, SDHAF3, SDR39U1, SEC16A, SEC22B, SEC22C, SEC23A, SEC24C, SEC24D, SEC31B, SELENOT, SEMA4D, SENP1, SENP6, SENP7, SERINC2, SERINC5, SETD5, SETDB1, SETDB2, SETX, SFI1, SFMBT2, SFXN2, SGSM2, SGTB, SH2B1, SH2B2, SH3BP2, SH3BP5L, SH3GLB2, SH3TC1, SHARPIN, SHC1, SHCBP1, SHLD1, SHMT1, SHQ1, SIDT2, SIK2, SIK3, SIN3A, SINHCAF, SIPA1L3, SIRT1, SIRT5, SKAP2, SKIC2, SLC10A7, SLC12A2, SLC12A4, SLC12A6, SLC15A3, SLC16A7, SLC18B1, SLC19A2, SLC20A1, SLC22A23, SLC25A28, SLC29A1, SLC30A5, SLC30A7, SLC30A9, SLC33A2, SLC35D1, SLC35F5, SLC35H1, SLC38A2, SLC41A1, SLC43A1, SLC43A2, SLC46A1, SLC4A7, SLC66A2, SLC71A2, SLC9A9, SLCO4A1, SLMAP, SMARCC2, SMARCD1, SMC1A, SMC2, SMCHD1, SMG7, SMIM14, SMTN, SMU1, SMYD3, SNIP1, SNRK, SNRNP200, SNRNP48, SNTA1, SNX13, SNX17, SOAT1, SOD2, SON, SORL1, SP3, SPAG5, SPATS2, SPCS1, SPEN, SPG11, SPG21, SPIDR, SPIN1, SPNS1, SPOP, SPRED2, SPTAN1, SRD5A1, SRGAP2, SRPK2, SRRD, SRRM1, SRRM2, SRRT, SRSF1, SRSF10, SRSF6, SRSF7, SS18L1, SSBP2, SSBP4, SSH2, SSR4, SSX2IP, ST3GAL4, STAT2, STAU1, STIL, STK10, STK16, STK17B, STK4, STRIP1, STRN, STRN3, STRN4, STT3A, STT3B, STX18, STXBP3, SUB1, SUCLA2, SUCLG2, SUCO, SUDS3, SUFU, SUGT1, SUN1, SUPT16H, SUSD1, SUSD6, SYK, SYNE1, SYNE2, SYNE3, SYNGAP1, SYNRG, SYT11, SYVN1, SZT2, TACC3, TADA2A, TAF11, TAF13, TAF1A, TAF1C, TAF4, TAF5L, TAF6, TAF8, TAF9B, TAMM41, TAOK3, TAPT1, TASOR2, TBC1D13, TBC1D31, TBC1D7, TBC1D9B, TBCD, TBCK, TBL1X, TCERG1, TCF12, TCF25, TCIRG1, TCP11L2, TCTN2, TECPR1, TEDC1, TELO2, TEP1, TFB2M, TFEB, TFR2, TFRC, THADA, THEMIS2, THOC2, THOC3, THUMPD3, TIAL1, TIAM1, TIMM10, TIMM23, TIMM23B, TIMM44, TINF2, TIPARP, TLE4, TLN1, TLR10, TM9SF2, TM9SF4, TMBIM6, TMC8, TMCO4, TMCO6, TMED3, TMED8, TMEM106C, TMEM11, TMEM123, TMEM131, TMEM154, TMEM160, TMEM248, TMEM25, TMEM259, TMEM267, TMEM268, TMEM38A, TMEM38B, TMEM39A, TMEM39B, TMEM62, TMEM63A, TMEM63B, TMEM80, TMEM87B, TMTC4, TMUB1, TNFAIP8, TNKS, TNKS2, TNPO1, TNPO3, TNRC6B, TOMM34, TOMM40L, TONSL, TOP2B, TOR1AIP2, TP53BP1, TPCN2, TPP2, TPR, TPRA1, TPRKB, TRA2A, TRAF4, TRAF7, TRAIP, TRAK1, TRAK2, TRANK1, TRAPPC10, TRAPPC11, TRIM25, TRIM26, TRIM27, TRIM35, TRIM8, TRIOBP, TRMT13, TROAP, TRPC4AP, TRPM2, TRPS1, TRPT1, TSC22D2, TSEN15, TSNARE1, TSPAN33, TSR1, TTBK2, TTC21B, TTC31, TTC39C, TTF2, TTI1, TTK, TTLL5, TTN, TUBGCP3, TUG1, TULP4, TXNDC16, TXNL1, TXNRD2, TYK2, TYW3, TZMP1, UBA1, UBA6, UBAC1, UBAC2, UBAP2, UBAP2L, UBE2G2, UBE2L3, UBE3B, UBE4B, UBQLN4, UBR2, UBR3, UBR4, UBR5, UBTF, UCHL5, UFL1, UFM1, UGGT1, UIMC1, ULK1, ULK3, ULK4, UNC45A, UNC50, UQCC2, UQCRC1, UROS, USP10, USP13, USP14, USP15, USP21, USP28, USP30, USP36, USP37, USP40, USP45, USP47, USP5, USP6NL, USP9X, USP9Y, UTP11, UTP18, UTP6, UTY, UVSSA, VAC14, VAMP4, VAV2, VEZT, VILL, VIRMA, VPS13B, VPS35L, VPS41, VWA8, WAC, WASHC2C, WASHC5, WBP4, WDFY2, WDR17, WDR33, WDR36, WDR37, WDR46, WDR48, WDR59, WDR62, WDR74, WDR75, WDR76, WFS1, WRAP73, WTAP, XAB2, XIAP, XKR6, XPO1, XRCC4, XRN1, YARS1, YARS2, YEATS2, YEATS4, YIPF1, YIPF2, YTHDC2, YWHAG, ZBTB17, ZBTB20, ZBTB25, ZBTB38, ZC3H18, ZC3H4, ZC3H7B, ZCCHC4, ZCCHC7, ZDHHC14, ZDHHC16, ZDHHC20, ZFAND3, ZFAND4, ZFP64, ZFX, ZFYVE1, ZFYVE26, ZMPSTE24, ZMYM2, ZMYM4, ZNF101, ZNF142, ZNF143, ZNF146, ZNF182, ZNF195, ZNF232, ZNF236, ZNF239, ZNF26, ZNF274, ZNF275, ZNF326, ZNF33A, ZNF346, ZNF383, ZNF384, ZNF385B, ZNF407, ZNF43, ZNF431, ZNF48, ZNF561, ZNF569, ZNF608, ZNF638, ZNF706, ZNF710, ZNF718, ZNF738, ZNF75A, ZNF83, ZRANB3, ZSCAN20, ZSCAN29, ZXDC

Column: 41375_2025_2667_MOESM2_ESM.xlsx-Table_S11-Unnamed_1; 41375_2025_2667_MOESM2_ESM.xlsx-Table_S11-Unnamed_3
Genes (25): ABCD3, ACTR5, ARRDC2, AVIL, BRD1, C6orf52, CLTRN, CNPY2, DNAJB6, DPY19L2, DZIP3, KANK2, LTA4H, MED14, MYL5, N4BP2L2, PPIL3, RAPGEF5, RPRD1B, SCAF4, SPPL2A, TCAIM, TRAF1, TRNAU1AP, TXLNB

Column: 41375_2025_2667_MOESM2_ESM.xlsx-Table_S13-Unnamed_4
Genes (1786): AAGAB, AASDH, ABCA6, ABCA7, ABCB7, ABCC1, ABCD1, ABCD3, ABHD11, ABI2, ABL1, ABR, ACACB, ACAD10, ACAD11, ACBD5, ACD, ACO2, ACOT2, ACOX3, ACSF3, ACSL1, ACSS1, ACTR5, ADA, ADA2, ADAM10, ADAM19, ADAMTS6, ADAR, ADARB1, ADCK1, ADCY3, ADGRB1, ADORA2A, ADPGK, AEBP1, AEBP2, AFDN, AFF1, AFF3, AFF4, AGAP3, AGBL2, AGL, AGPAT3, AHI1, AKAP8, AKAP8L, AKAP9, AKT1, ALDH5A1, ALG1, ALG10, ALG13, ALKBH3, AMPD3, AMZ2, ANAPC13, ANAPC15, ANAPC4, ANKMY1, ANKRD10, ANKRD11, ANKRD13C, ANKRD17, ANKRD26, ANKRD28, ANKRD36, ANKRD36B, ANKRD36C, ANKRD40, ANKRD49, ANKRD52, ANO9, AP3B1, AP4E1, AP5Z1, APBA3, APBB1IP, APBB2, APEX2, APPL1, ARAP1, ARB2A, AREL1, ARFIP1, ARFRP1, ARHGAP17, ARHGAP21, ARHGAP24, ARHGAP33, ARHGAP35, ARHGEF10, ARHGEF18, ARID1B, ARID3A, ARL6IP5, ARL6IP6, ARMC2, ARMC7, ARMC8, ARMCX2, ARMCX4, ARMCX5-GPRASP2, ARMH3, ARPC5L, ARRDC2, ARRDC3, ARSB, ASAH1, ASCC1, ASCC2, ASNS, ASPSCR1, ASXL1, ATAD1, ATAD2B, ATF6B, ATF7, ATG12, ATG14, ATG16L2, ATG7, ATIC, ATL2, ATP10D, ATP11A, ATP13A2, ATP13A3, ATP2C1, ATP6V0B, ATP7A, ATXN1L, ATXN7, AURKC, AUTS2, AVEN, BACH1, BACH2, BAG1, BAK1, BANP, BATF, BAZ2B, BBS4, BBS9, BCAS3, BCAS4, BCCIP, BCL2L2-PABPN1, BEND5, BFAR, BICDL1, BIRC6, BKGD, BLM, BLTP1, BLTP3A, BMP2K, BORCS8-MEF2B, BRAF, BRD1, BRD10, BRD8, BRPF1, BTBD9, BTD, BTN2A2, BTRC, BUD13, BZW1, C10orf88, C12orf43, C16orf54, C16orf95, C17orf67, C19orf47, C1QTNF6, C1orf159, C1orf174, C1orf35, C2CD2L, C2orf76, C2orf92, C6orf89, CAB39, CABIN1, CACNA1F, CALCOCO1, CALM1, CALU, CAMK2D, CAMK2G, CAND1, CANT1, CAP1, CAPN12, CAPN15, CAPN7, CAPZA1, CARD8, CARF, CARM1, CARMIL1, CARMIL2, CARNS1, CARS1, CARS2, CASP2, CASP3, CASTOR2, CASZ1, CATSPER2, CATSPERG, CBLN3, CBR4, CBX6, CC2D1B, CCAR1, CCDC12, CCDC141, CCDC157, CCDC159, CCDC183, CCDC186, CCDC22, CCDC32, CCDC6, CCDC68, CCDC77, CCDC92, CCHCR1, CCND2, CCNQ, CCNT2, CCZ1B, CD37, CD44, CD72, CDC26, CDC27, CDC42BPG, CDC42SE2, CDK10, CDK17, CDK2, CDK5, CDK5RAP2, CDK8, CDKL1, CDKN2A, CDR2, CELF1, CELSR1, CEP104, CEP128, CEP131, CEP164, CEP192, CEP290, CEP43, CEP44, CEP63, CEP68, CES4A, CFAP119, CFAP410, CFAP44, CFAP68, CHAF1A, CHCHD5, CHCHD6, CHD1, CHD1L, CHD3, CHD9, CHI3L2, CHIC2, CHIT1, CHMP1A, CHMP7, CHST10, CHUK, CKAP4, CKS1B, CLCN3, CLDN15, CLEC2D, CLINT1, CLK4, CLN5, CLNK, CLSTN3, CLTB, CNEP1R1, CNIH3, CNPY3, COA1, COG1, COG3, COG5, COL18A1, COL19A1, COL4A4, COMMD1, COMT, COP1, COPB2, COPS5, COPZ2, COQ8A, COX11, COX20, CPAP, CPEB4, CPNE5, CPSF1, CPSF4, CRAMP1, CREB3L2, CREBBP, CREM, CRIP3, CROCC, CRYBG1, CS, CSAD, CSF2RB, CSGALNACT2, CSNK1G3, CSNK2A1, CSPP1, CTBS, CTC1, CTCF, CTNNBIP1, CTPS2, CTSA, CTSH, CUL4A, CUL4B, CUL7, CUL9, CXCR5, CYB561A3, CYFIP2, CYP2D7, CYP2R1, CYTH4, D2HGDH, DAGLB, DALRD3, DBF4, DBR1, DCAF12, DCAF15, DCAF5, DCAKD, DCLRE1C, DCP2, DCUN1D1, DCUN1D2, DDT, DDX20, DDX43, DDX54, DEF8, DENND11, DENND1A, DENND2D, DENND4A, DENND4C, DERA, DERL3, DEXI, DGKA, DGKQ, DHRS4L2, DHRS7, DHTKD1, DHX29, DHX33, DHX36, DHX37, DHX57, DICER1, DIP2A, DIP2B, DIS3L, DIS3L2, DLG2, DLGAP4, DMPK, DMTF1, DMXL1, DNAH1, DNAJA3, DNAJB14, DNAJB4, DNAJC13, DNAJC15, DNAJC25, DNAJC8, DNHD1, DNLZ, DNM1L, DNMT3A, DNPEP, DOCK10, DOCK2, DOCK6, DOCK9, DOK3, DOP1A, DPH1, DPH5, DPP8, DPP9, DPY19L4, DPYSL2, DROSHA, DTNBP1, DTWD1, DTX1, DUS4L, DUSP11, DUSP8, DUT, DYM, DYNC1I2, DYNC1LI1, DYRK1A, DZANK1, ECE1, EDC4, EDEM2, EDEM3, EEA1, EED, EEF1B2, EEF1E1, EEF2K, EFR3A, EGLN1, EHBP1, EHD3, EHMT1, EIF2AK1, EIF2AK2, EIF2AK4, EIF2B5, EIF3A, EIF3D, EIF4G1, EIF4G3, EIF5B, ELAC2, ELF1, ELMO1, ELMOD3, EMC10, EME2, EML3, EML4, EMP3, ENDOG, ENKD1, ENO3, ENOSF1, ENTPD1, ENTPD4, ENTPD6, EOGT, EP300, EP400, EPG5, EPS8L2, ERAP2, ERBB2, ERC1, ERCC1, ERCC8, ERGIC1, ERI3, ERICH1, ERO1A, ERO1B, ERVK3-1, ESF1, ETNK1, EXOC2, EXOC3, EXOC4, EXOC5, EXOC7, EXOG, EXOSC7, EXOSC9, FAM120AOS, FAM177A1, FAM193A, FAM204A, FAM219B, FAM241A, FAM3A, FAM3C, FAM78A, FAM81A, FANCD2, FANCG, FARSA, FAS, FASTK, FASTKD2, FBF1, FBXL20, FBXL4, FBXO21, FBXO24, FBXO38, FBXO41, FBXO42, FBXO6, FBXO9, FBXW11, FBXW2, FBXW8, FCGRT, FCHO2, FCHSD2, FCRLA, FGD2, FGD3, FHIP2B, FIG4, FIS1, FKBP8, FKTN, FLII, FLNA, FLVCR1, FLYWCH1, FMC1, FMNL3, FMO4, FN3KRP, FNDC3A, FNTB, FOXK1, FOXK2, FOXN2, FOXRED1, FRA10AC1, FRG1, FRMD8, FRS3, FRY, FRYL, FTSJ3, FUBP1, FUBP3, FUOM, FUZ, FXR1, FXR2, FYRD1, GAB2, GABBR1, GALK2, GALNS, GALNT2, GALNT7, GANC, GAPVD1, GARRE1, GATAD1, GATAD2B, GBA2, GBE1, GCFC2, GCLM, GCN1, GCSH, GDF11, GFM2, GGA1, GGT7, GIGYF2, GIN1, GK5, GKAP1, GLCCI1, GLMP, GLS, GLS2, GLYCTK, GMFB, GNAI3, GNAZ, GNPTG, GNS, GOLGA1, GOLGA4, GOLIM4, GOLM2, GOLPH3L, GON4L, GORASP1, GPALPP1, GPBP1L1, GPCPD1, GPD2, GPR160, GRAMD1A, GRK3, GSDMB, GSE1, GSK3A, GTF2A1, GTF2F1, GTF2H2, GTF2H2C, GTF3A, GTF3C3, GTPBP1, GTPBP6, GTPBP8, HACD1, HACE1, HAGHL, HARS1, HARS2, HAUS4, HAUS5, HAUS8, HAVCR2, HCCS, HDAC9, HDHD5, HDIP1, HEATR5B, HECTD4, HELQ, HEMK1, HERC2, HERC3, HERC5, HERC6, HEXA, HIBADH, HIBCH, HINT1, HLA-DQB1, HLA-DRA, HLTF, HM13, HMBOX1, HMGN4, HMOX1, HNRNPF, HNRNPL, HNRNPM, HOOK2, HOOK3, HP1BP3, HPCAL1, HPS1, HPX, HSBP1, HSD17B3, HSD17B7, HSF1, HSF2, HSPA4, HSPBAP1, HTT, HYCC1, HYI, IARS2, IBTK, ICAM2, ICE1, IDH3G, IDI1, IFFO1, IFNAR1, IFT172, IFT80, IKBIP, IKZF1, IKZF5, IL17RB, ILKAP, IMPDH1, ING5, INPP4B, INPPL1, INSIG1, INTS1, INTS11, INTS12, INTS3, IPO9, ISG20, ISOC2, IST1, ITFG2, ITGA10, ITGA4, ITGAM, ITGB1BP1, ITGB3BP, ITGB7, ITPK1, ITPKB, ITSN2, IVD, IZUMO4, JAK1, JAK2, JMJD1C, JMY, KAT2B, KAT5, KAT6B, KATNBL1, KATNIP, KCNQ5, KDM1A, KDM7A, KDM8, KHNYN, KIAA0319L, KIAA1191, KICS2, KIF13B, KIF20B, KIZ, KLC4, KLF7, KLF9, KLHDC2, KLHDC4, KLHL12, KLHL20, KLHL24, KLHL7, KMT2A, KMT2B, KMT2D, KMT5C, KPNA5, KPNB1, KRABD5, KRAS, KRCC1, KSR1, L3MBTL3, LAMTOR1, LARS1, LASP1, LCN8, LCOR, LDLRAP1, LEO1, LETM1, LFNG, LIG1, LILRB2, LIMK2, LIMS1, LIN52, LINS1, LIPT1, LMAN2, LMF1, LMNB2, LMO7, LONP1, LPAR5, LPCAT4, LRCH1, LRCH3, LRIG2, LRPPRC, LRRC14, LRRC27, LRRC37A3, LRRC40, LRRC57, LRRK1, LRWD1, LSG1, LSM5, LSM7, LSS, LTB4R, LTBP3, LTN1, LY6E, LY9, LYRM2, LYST, LZIC, LZTFL1, MACF1, MACO1, MADD, MAMDC4, MAN1A2, MAN2A1, MAN2C1, MANBA, MANBAL, MAP2, MAP2K4, MAP3K3, MAP3K5, MAP3K7, MAP6, MAP7D2, MAPDA, MAPK8, MAPK8IP3, MAPK9, MARCKSL1, MARK3, MAX, MBD1, MBD5, MCCC1, MCM3, MCM3AP, MCM6, MCM9, MCTP2, MCTS1, MDC1, MDN1, MED1, MED13L, MED14, MED16, MED19, MED23, MED24, MEGF6, MEGF8, MEI1, METTL16, METTL22, METTL3, METTL4, MFN2, MFNG, MFSD8, MGA, MGAT1, MICAL1, MINDY2, MINK1, MINPP1, MIX23, MKLN1, MLLT3, MLX, MMAA, MMP14, MMP17, MMP24OS, MMS22L, MON2, MORN1, MOV10, MPC1, MPHOSPH8, MPV17, MRE11, MRI1, MROH1, MRPL3, MRPL32, MRPL9, MRPS2, MRPS21, MRPS25, MRPS5, MSH2, MSI2, MSL1, MSL2, MTA3, MTAP, MTDH, MTERF2, MTIF3, MTM1, MTMR1, MTMR12, MTMR6, MTPN, MTREX, MTRR, MYBL2, MYO15B, MYO18A, MYO1C, MYO1D, MYO9A, MYO9B, MYOM1, MYSM1, MZF1, MZT2A, N4BP2L1, NAA25, NAA38, NAALADL1, NABP1, NADK, NADSYN1, NAGK, NAP1L4, NAPA, NARF, NBN, NBPF8, NBR1, NCAPD2, NCBP1, NCBP3, NCK2, NCOA2, NDEL1, NDUFAB1, NDUFAF7, NECAP2, NEDD9, NEK1, NEK4, NEMF, NF2, NFKB1, NFKBID, NFYC, NHERF1, NHLRC2, NIBAN3, NINL, NIPAL2, NIPAL3, NIPBL, NIPSNAP1, NKAPD1, NKTR, NLN, NLRP2, NLRX1, NMB, NMRAL1, NOC2L, NOC3L, NOL4L, NOM1, NOMO2, NOP9, NOSIP, NOXA1, NPC1, NPHP4, NPIPB4, NPIPB5, NQO2, NSFL1C, NSMAF, NSMCE4A, NT5DC1, NTAQ1, NUDT1, NUDT14, NUDT21, NUDT22, NUMB, NUP133, NUP153, NUP155, NUP160, NUP210, NUP35, NUP37, NUP50, NUP58, NUP62, NUP85, NUP98, OARD1, OAS2, OAS3, OBSCN, OCIAD2, OCRL, OGDH, OGFOD3, OGG1, OGT, OPN3, ORC3, ORMDL3, OSBPL10, OSBPL3, OSGEP, OTUD3, OTUD4, OTULIN, OXR1, P2RY14, P4HA1, PABPC1L, PAFAH1B1, PAK4, PALB2, PANK2, PAPSS1, PAQR6, PARP4, PARP6, PARP8, PAWR, PBRM1, PBX3, PCBP3, PCGF3, PCK2, PCM1, PCNX3, PCSK7, PDCD6, PDE4DIP, PDE7A, PDE8A, PDPR, PDS5B, PDXDC1, PDZD8, PEAK1, PEBP1, PEMT, PEX11B, PEX14, PEX7, PFKL, PFKM, PGAP2, PGGT1B, PGM1, PHACTR4, PHAF1, PHF20L1, PHF21A, PHF5A, PHF7, PHF8, PHIP, PHKB, PHLDB3, PHLPP2, PI4KA, PIAS2, PIDD1, PIGB, PIGG, PIGL, PIGQ, PIGR, PIGT, PIGU, PIK3CA, PIK3R2, PILRB, PIN1, PIN4, PIP4K2B, PIP5K1C, PITPNM1, PITRM1, PKD1, PKN2, PLA1A, PLA2G6, PLAGL1, PLCG1, PLCH2, PLD3, PLEC, PLEKHF2, PLEKHG1, PLPBP, PLSCR1, PLSCR3, PM20D2, PML, PMM2, PMPCA, PNKP, PNO1, PNPLA7, POLA1, POLD1, POLE, POLR1B, POLR1D, POLR1F, POLR3D, POLR3E, POLR3F, POM121, POMP, POMT1, POU2AF1, POU2F2, PPFIA1, PPFIBP2, PPHLN1, PPIG, PPIH, PPIL3, PPM1G, PPME1, PPP1R10, PPP1R12C, PPP1R3E, PPP2CA, PPP2CB, PPP2R3B, PPP2R5A, PPP3CA, PPP4R3A, PPP4R3B, PPP6R1, PQBP1, PRC1, PRCD, PRCP, PRDM10, PRDM15, PRDM8, PREX1, PRIMPOL, PRKAG2, PRKCD, PRKCE, PRKCZ, PRKD2, PRMT1, PRMT2, PRMT7, PROSER3, PRP4K, PRPF18, PRPF19, PRPF31, PRPF38A, PRPF39, PRPF6, PRPF8, PRRC2A, PSMC6, PSMD2, PSMD5, PSME3, PSPC1, PSPH, PSTPIP1, PTBP2, PTCD2, PTGES2, PTGR2, PTK2B, PTOV1, PTPA, PTPN1, PTPN18, PTPN7, PTPRA, PTPRC, PXK, PXN, PYGB, QSOX2, R3HDM1, RAB11FIP4, RAB22A, RAB35, RAB37, RABEP2, RABGAP1L, RABL2A, RABL2B, RABL6, RAC2, RAD50, RALGAPA2, RALGDS, RALGPS1, RANBP10, RANGAP1, RANGRF, RAPGEF3, RARG, RARS2, RASA4, RASGRF1, RASGRP1, RASGRP3, RASSF2, RASSF7, RAVER2, RB1CC1, RBCK1, RBL2, RBM17, RBM19, RBM33, RBM45, RBM47, RBM6, RBMS1, RCL1, RCOR1, RECQL, REL, RELCH, RER1, RERE, RETREG2, RETREG3, REXO2, RFFL, RFT1, RFX3, RGL2, RHBDF2, RHEB, RHPN2, RIC1, RINL, RINT1, RMC1, RMDN1, RMDN2, RMND5A, RNASEH2B, RNASEH2C, RNF11, RNF111, RNF122, RNF123, RNF13, RNF141, RNF144B, RNF145, RNF146, RNF149, RNF166, RNF167, RNF187, RNF34, RNF40, RNF43, RNH1, RNPEP, RO60, ROCK2, ROR1, RPP30, RPRD1B, RPRD2, RPS6KA3, RRAGB, RRBP1, RRM1, RRN3, RRP1, RSRP1, RTRAF, RTTN, RUFY1, RYBP, SACM1L, SAE1, SAFB2, SAMD9L, SAMHD1, SARNP, SBF1, SBNO2, SCAF4, SCAI, SCAP, SCAPER, SCART1, SCFD1, SCMH1, SCNN1D, SCO1, SCPEP1, SDCCAG8, SDF4, SEC14L1, SEC22C, SEL1L, SEL1L3, SEMA4A, SEMA7A, SENP1, SENP7, SERGEF, SERPINB9, SESN1, SETBP1, SFI1, SGCA, SGCB, SGMS1, SGPL1, SGSM1, SGSM2, SH2B1, SH3BP5L, SH3GL1, SH3KBP1, SHC1, SHLD1, SIK3, SINHCAF, SIPA1, SIRAL1, SIRAL2, SIRT1, SIRT2, SKIC3, SKIC8, SKP1, SLBP, SLC11A2, SLC12A4, SLC15A4, SLC17A9, SLC18B1, SLC20A2, SLC22A15, SLC23A1, SLC23A2, SLC25A12, SLC25A13, SLC25A14, SLC25A16, SLC25A17, SLC25A23, SLC25A29, SLC25A40, SLC25A42, SLC2A11, SLC30A9, SLC35A5, SLC39A13, SLC5A6, SLC66A1, SLC67A1, SLC67A2, SLC6A16, SLC71A2, SLC7A6, SLC9A8, SLC9B2, SLC9D1, SLCO4A1, SMAD4, SMARCA4, SMARCAL1, SMARCC2, SMARCD1, SMIM15, SMIM19, SMN1, SMPD4, SMYD4, SNAPC2, SNIP1, SNRK, SNRNP200, SNX11, SNX15, SNX20, SNX25, SNX4, SOCS7, SON, SORD, SOS1, SP2, SPAG9, SPATS2, SPDL1, SPHK2, SPI1, SPIDR, SPIN2B, SPNS1, SPPL2A, SPRYD7, SPTLC1, SPTSSA, SQLE, SREK1, SRI, SRMS, SRRT, SRSF6, SS18, SSH1, SSR4, ST3GAL3, ST6GALNAC6, ST7L, STAG1, STAM2, STARD3, STARD7, STAT5B, STAU2, STK11IP, STK38L, STOML2, STT3A, STT3B, STX6, STXBP3, STXBP5, SUCLG2, SUGP1, SUN2, SUPT20H, SUPT3H, SUPV3L1, SYNE1, SYNE2, SYNE3, SYNRG, SZT2, TAF11, TAF1A, TAF1B, TAF1C, TAF2, TAF4, TAF4B, TAF6L, TAGLN, TAMM41, TAPBP, TARBP1, TARBP2, TARS1, TARS2, TASP1, TATDN2, TBC1D14, TBC1D19, TBC1D22B, TBC1D23, TBC1D5, TBC1D7, TBCD, TBCEL, TBCK, TBL1XR1, TCEAL8, TCF19, TCF4, TCOF1, TCP11L1, TCP11L2, TCTN1, TCTN2, TECPR1, TEKTIP1, TESPA1, TEX10, TFAM, TFB1M, TFEB, TGFBR2, TGOLN2, THAP12, THOC1, THOC5, THRA, THTPA, TIA1, TIMM50, TIMM9, TLE1, TLN1, TMC8, TMCO4, TMEM123, TMEM126B, TMEM14A, TMEM164, TMEM218, TMEM222, TMEM237, TMEM25, TMEM250, TMEM254, TMEM260, TMEM39B, TMEM44, TMEM62, TMEM63A, TMEM71, TMEM87B, TMF1, TMOD4, TMPRSS13, TMX2, TMX3, TNFRSF13B, TNFSF12, TNFSF13, TNKS, TNKS2, TNPO2, TNRC6B, TNRC6C, TNS3, TOE1, TOGARAM1, TOM1, TONSL, TOP1MT, TOP3B, TP53BP1, TP53I11, TPCN1, TPD52, TPGS2, TPRA1, TPRG1L, TRADD, TRAFD1, TRAM2, TRANK1, TRAPPC8, TRAPPC9, TRDMT1, TREML2, TRIM5, TRIM65, TRIM66, TRIO, TRIQK, TRIT1, TRMT10B, TRMT2A, TRNAU1AP, TRPV2, TSC1, TSC2, TSPAN32, TTBK2, TTC12, TTC17, TTC21A, TTC21B, TTC27, TTC31, TTC7A, TTC9, TTLL3, TTLL5, TUBB2A, TUBB3, TUBGCP3, TUBGCP4, TUSC2, TVP23C, TWF1, TXNDC11, TXNDC9, TXNL4A, TXNL4B, TYMP, TYW1B, TYW3, UBA1, UBA6, UBE2E3, UBE2F, UBE2O, UBE2V2, UBE2Z, UBE3A, UBE3B, UBE4B, UBL3, UBP1, UBQLN4, UBR4, UBR5, UBR7, UBXN11, UBXN4, UBXN7, UCHL3, UCHL5, UCKL1, UFL1, UGGT2, UHRF2, ULK1, ULK3, ULK4, UNK, URM1, USB1, USE1, USP10, USP25, USP28, USP32, USP33, USP42, USP45, USP6NL, USP9X, UTP15, UTRN, UVRAG, VARS1, VAV2, VAV3, VILL, VKORC1, VOPP1, VPS11, VPS13B, VPS13C, VPS26C, VPS29, VPS35L, VPS36, VPS39, VPS53, VPS54, VPS8, VTI1A, VWA8, WASHC1, WASHC4, WASHC5, WASL, WBP1, WBP1L, WDR12, WDR18, WDR19, WDR35, WDR36, WDR43, WDR45, WDR47, WDR59, WDR75, WHAMM, WHRN, WIPI2, WNT3, XKR6, XKRX, XPO4, XPO5, XPO6, XPOT, YEATS2, YIF1B, YIPF1, YTHDC2, ZBTB2, ZBTB20, ZBTB24, ZBTB40, ZBTB7B, ZC3H11A, ZC3H15, ZC3HC1, ZCCHC18, ZCCHC4, ZDHHC13, ZDHHC24, ZEB2, ZER1, ZFAND2B, ZFP14, ZFP90, ZFPM1, ZFYVE27, ZKSCAN5, ZMAT5, ZMIZ2, ZMYM6, ZNF14, ZNF141, ZNF154, ZNF18, ZNF202, ZNF211, ZNF213, ZNF226, ZNF23, ZNF239, ZNF253, ZNF26, ZNF264, ZNF266, ZNF268, ZNF273, ZNF280D, ZNF3, ZNF30, ZNF316, ZNF318, ZNF33B, ZNF385C, ZNF415, ZNF417, ZNF418, ZNF419, ZNF44, ZNF468, ZNF470, ZNF471, ZNF480, ZNF496, ZNF511, ZNF514, ZNF528, ZNF529, ZNF551, ZNF559-ZNF177, ZNF566, ZNF586, ZNF595, ZNF598, ZNF605, ZNF621, ZNF641, ZNF655, ZNF678, ZNF687, ZNF701, ZNF707, ZNF708, ZNF75D, ZNF761, ZNF768, ZNF783, ZNF814, ZNF827, ZNF83, ZNF831, ZNF846, ZNF852, ZNF860, ZNF862, ZNF92, ZRSR2, ZSCAN18, ZSCAN25, ZSCAN32, ZSWIM5, ZSWIM6, ZUP1, ZZEF1
